Paper: PMC9688834
Gene lists read by software from the paper's tables and supplementary files (Rummagene). Names were converted to human gene symbols, whatever the organism studied; row order is not kept.

Column: cells-11-03672.nxml--Chemokine_Receptors
Caption: one or several chemokines. The main receptor/ligands implicated in this process are compiled in **Table 1**  Main receptor/chemokine described to participate in CD8 T-cell migrationCXCL9, 10 and 11, CCL21CXCL12CXCL16CCL3, CCL4, CCL5CCL20CX3CL1CCL2
Genes (7): CCR2, CCR5, CCR6, CX3CR1, CXCR3, CXCR4, CXCR6

Column: cells-11-03672.nxml--Chemokines
Genes (5): CCL2, CCL20, CX3CL1, CXCL12, CXCL16
